Gene lists read by software from the paper's tables and supplementary files (Rummagene). Names were converted to human gene symbols, whatever the organism studied; row order is not kept.

Genes (6): CIDEA, DNM3, DNM1, ACTB, CIDEC, APOB
Column: main.nxml--Gene
Caption: following formula: 2−(Ct target genes- Ct β-actin) (Pfaffl, 2001). Primer sequences were shown in **Table 1**  Primer set for real-time PCR.1SOAT1APOBCIDEACIDECDNM1DNM3ACTB

Paper: PMC8503669
